Paper: PMC13594691
Gene lists read by software from the paper's tables and supplementary files (Rummagene). Names were converted to human gene symbols, whatever the organism studied; row order is not kept.

Column: JCC-47-0-s001.pdf-57-Atom; JCC-47-0-s001.pdf-61-Atom
Genes (7): HMX1 C5 C2 C6 C3 RLN2 C4A

Column: JCC-47-0-s001.pdf-59-Atom
Genes (8): C4A C5 HMX1 C6 RLN2 C2 C7 C3
